Source: Rummagene, which extracts columns of genes from supplementary tables. Genes are given as human symbols even where the study used another organism, and not in the table's order.

Genes (52): ACKR1, CCL1, CCL11, CCL13, CCL16, CCL17, CCL18, CCL19, CCL2, CCL20, CCL21, CCL23, CCL24, CCL25, CCL26, CCL27, CCL28, CCL3, CCL4L1, CCL5, CCL7, CCL8, CCR1, CCR10, CCR2, CCR3, CCR4, CCR6, CCR7, CCR8, CX3CL1, CX3CR1, CXCL1, CXCL10, CXCL11, CXCL12, CXCL13, CXCL14, CXCL16, CXCL2, CXCL3, CXCL5, CXCL6, CXCL8, CXCL9, CXCR1, CXCR3, CXCR4, CXCR5, CXCR6, XCL1, XCR1
Column: Data_Sheet_1.docx-0-CHEMOKINES_1
Caption: = 37, and lipid mediator (n = 31) genes were targeted in the analysis (**Supplementary Table 1**)  Click here for additional data file

Genes (58): CD27, CD40, IFNG, IFNGR1, IL10, IL10RA, IL10RB, IL11, IL11RA, IL12A, IL12B, IL12RB1, IL13, IL13RA1, IL13RA2, IL15, IL16, IL17A, IL17B, IL17C, IL17D, IL17F, IL17RA, IL17RB, IL17RC, IL17RD, IL17RE, IL18, IL18BP, IL18R1, IL18RAP, IL1A, IL1B, IL1R1, IL1R2, IL1RAPL1, IL1RAPL2, IL1RN, IL2, IL20, IL20RA, IL20RB, IL21, IL21R, IL22, IL22RA1, IL22RA2, IL23A, IL23R, IL24, IL25, IL27RA, IL31RA, IL4R, IL5RA, IL6R, IL7R, LIFR
Column: Data_Sheet_1.docx-0-CYTOKINE_RECEPTORS_1
Caption: = 37, and lipid mediator (n = 31) genes were targeted in the analysis (**Supplementary Table 1**)  Click here for additional data file

Genes (42): ALOX12, ALOX12B, ALOX15, ALOX15B, ALOX5, ALOX5AP, ALOXE3, CXCL8, EPHX1, EPHX2, EPHX3, EPHX4, GPR37, IL27, IL3, IL31, IL33, IL36A, IL36B, IL36G, IL36RN, IL37, IL4, IL5, IL6, IL7, LGR6, LIF, LTA, LTA4H, LTB4R2, LTC4S, PLA2G2A, PLA2G4A, PTGER3, PTGER4, PTGES2, PTGR2, PTGS1, PTGS2, TGFB1, TNF
Column: Data_Sheet_1.docx-0-IL26
Caption: = 37, and lipid mediator (n = 31) genes were targeted in the analysis (**Supplementary Table 1**)  Click here for additional data file

Paper: PMC8757787
